Paper: PMC6020468
Source: Rummagene, which extracts columns of genes from supplementary tables. Genes are given as human symbols even where the study used another organism, and not in the table's order.

Column: SCI2018-4968658.nxml--Genes
Caption: OCT4NANOGSSEA4TRA-1-81TRA-1-60SOX1PAX6OTX2LHX2SIX3MCM2CHX10FIBRONECTINZO-1BRN3AP2PROX1PKC-αCRALBPRhodopsinS opsinL/M opsinRecoverinPDE6αGtα-1
Genes (8): GAPDH, LHX2, PAX6, POU5F1, RAX, SIX3, SIX6, SOX2

Column: SCI2018-4968658.nxml--Primary_antibody
Caption: OCT4NANOGSSEA4TRA-1-81TRA-1-60SOX1PAX6OTX2LHX2SIX3MCM2CHX10FIBRONECTINZO-1BRN3AP2PROX1PKC-αCRALBPRhodopsinS opsinL/M opsinRecoverinPDE6αGtα-1
Genes (13): GTF3A, LHX2, MCM2, NANOG, OTX2, PAX6, POU5F1, PROX1, RLBP1, SIX3, SOX1, TJP1, VSX2
